Source: Rummagene, which extracts columns of genes from supplementary tables. Genes are given as human symbols even where the study used another organism, and not in the table's order.

Genes (54): CXADR, PCDHGB7, CALHM6, ST8SIA5, C11orf96, CKMT1B, GALNT12, BAGE5, MMP13, TRIM34, ICAM4, KIF6, UGT2B7, TLX2, CXCL10, PTGES, PLAAT4, NICOL1, ADM2, MGP, SCHIP1, PCSK1, SSX4B, COMMD3-BMI1, CNIH3, ARL14, IL17D, MAOB, ANXA8, CCL2, COXFA4L3, CERS4, EIF4EBP3, SYTL3, SAA1, SULT1C2, CYP4X1, CEACAM1, ID2, H2BC12, PADI3, RBKS, LRRC17, H2BC5, H2AC6, SPATA31H1, CLVS2, MMP3, ZP4, CFAP73, NSG1, GAGE12J, LAPTM5, TENM1
Column: mmc4.xls-Table_S3-Gene_symbol
Caption: XL413 + GSK343 combination treatment as compared with single treatment (Figures 7A, 7C, and **Table S3**)  Table S3. All genes that were significantly altered following treatment with 1 μM XL413, 1 μM GSK343, or 1 μM XL413 with 1 μM GSK343 versus control A375 cells with p1.5-fold, related to Figure 7

Genes (152): KCNJ14, IGFALS, CAPN3, RPS6KL1, GAPDHS, COL7A1, PIP5KL1, TBC1D3I, CKAP2L, MST1, PTPRCAP, RAB4B, SNORC, GPRASP3, HRNR, AMT, AOC3, SPDYE1, NRTN, CKAP5, MYH11, BUB1, COXFA4L2, PCDHB4, POTEM, GPR173, ADAMTS13, RALGPS1, ADRA2A, MICOS10-NBL1, NEK2, ZNF888, TNFRSF6B, C5orf58, SYNC, CCNB2, BCAN, WDR27, ASB2, REC8, MBLAC1, FCGR2B, INHA, EIF5AL1, NUDT14, TTK, CLEC18A, LMO7, SH2D5, HSF4, CCR10, SLC18A1, C20orf204, CSNK2A3, TBC1D3L, ATXN3L, TNFRSF25, PLGLB1, TOP2A, POLR2J2, DEPDC1, ACOT1, COL16A1, C19orf81, RNF208, LRRC37A, SSX2, CYP2E1, MAGIX, NPIPA7, SEC31B, CCDC144A, ACTL8, EME2, PCDHGA6, BAGE5, PRC1, PRDM7, NEURL1B, RHPN1, CDH15, MISFA, VAV3, CDK1, S1PR4, SLC26A1, CCDC78, MATN3, DPM3, PCDHGC5, CCNB1, NUF2, GPT, INAFM1, PRR22, BLOC1S5, MATN4, ATP5MF-PTCD1, SCNN1D, RIMBP3, SCART1, STX1B, ZNF559-ZNF177, CSAD, LIME1, FAM229A, HS6ST3, KIF4A, HAPLN2, PNPLA7, HMMR, GPR132, ADHFE1, DHRS2, PCDHGB6, FAM184B, KPNA2, ZFHX2, NPIPA8, COMTD1, MLH3, SPDYE8, ADM5, RNF152, CTXN1, ISG15, UPK3BL1, STRC, GRIP2, JAK3, MYO15B, ARL6IP1, YJEFN3, BAGE4, MYO18A, GPSM2, SPDYE5, CHAC1, CDKN3, RGPD4, DRD4, CLEC11A, RBM14-RBM4, LEKR1, CFAP73, RHBDL1, RUMY3, IL17RE, UBE2C, STKLD1, PILRB, RUMY2
Column: mmc3.xls-Table_S2-Gene_symbol
Caption: and upregulation of 50 genes by ≥ 1.5-fold (Figures 4A, 4B, Tables S1 and **S2**)  Table S2. All genes that were significantly altered in XL413-treated versus control A375 cells with p1.5-fold, related to Figure 4

Genes (20): H2BC5, CCDC144A, SPATA31H1, ICAM4, GAGE12J, ST8SIA5, GABRG2, C5AR1, MMP13, TRIM34, CKMT1B, ALK, INHBE, GAGE8, OSCAR, LAPTM5, SSX4B, GALNT15, H2AC6, BAGE5
Column: mmc5.xls-Table_S4-Gene_symbol
Caption: OF1 (both 1 μM) for 24 h. See also Figure S11, Tables S3 and **S4**  Table S4. All genes that were significantly altered in treated condition—1 μM XL413, 1 μM OF1, or 1 μM XL413 with 1 μM OF1 versus control A375 cells with p1.5-fold, related to Figure 7

Paper: PMC9356103
